Paper: PMC6361384
Source: Rummagene, which extracts columns of genes from supplementary tables. Genes are given as human symbols even where the study used another organism, and not in the table's order.

Column: v1.xml-Table_1-C85_1
Genes (35): EPHA1 EPHA2 EPHA4 EPHA5 EPHA8 EPHB1 EPHB2 EPHB3 EPHB4 FER FGFR1 FGFR2 FGFR3 FGFR4 FGR FLT3 FYN GRK4 GRK5 GRK6 GRK7 HCK HIPK2 HIPK4 IGF1R INSR IRAK1 IRAK4 ITK JAK1 JAK2 JAK3 KIT LCK LRRK2
